Paper: PMC11298922 (part 2 of 5)
Gene lists read by software from the paper's tables and supplementary files (Rummagene). Names were converted to human gene symbols, whatever the organism studied; row order is not kept.

Column: mmc5.xlsx-Core_gene_hs_GSE18520_p-ensembl_gene
Genes (939): CLDN11, HSD17B2, HAS1, COL5A1, TOB2, ERCC4, MYO1G, C5, PHF21A, CYCS, NELL2, SMPD3, TRIM24, CFLAR, DLG5, SPIRE2, MYL9, CDC6, PCDHGA4, HMCN1, AIRE, KIF14, HSD17B11, CLEC1B, CD28, LEPR, CENPH, ENHO, ALOX15, GNG11, BCL2, CENPE, ANG, ALOX5, MARCO, VLDLR, RTEL1, CDT1, CNTRL, PCSK5, FFAR3, PDGFRA, CHMP1B, CD302, DSE, C1QA, TNN, CD1B, TRIM72, TRPC7, VCAM1, RARRES2, IL36R, ITGAL, TRPC1, PAXBP1, CAMK2D, PPP3CB, HSD17B6, IL12B, RAD54L, E2F5, PKHD1, BRIP1, GNAT3, IRF2, CSPP1, LRFN5, CDCA5, OLFM2, NPVF, CDON, FZD4, HBG1, KLHDC3, SLC4A1, TNFRSF1B, FAM3D, BTK, HSF2BP, IRAK3, RASSF10, FOXL2, ATP7A, GLMN, DAG1, TBX21, PLXNA4, F13A1, ORC1, P2RX7, DNMT3A, SGCE, LIF, SACK1D, OGN, C1S, REPIN1, RELN, PSMD14, JUN, MICA, ROR2, ENOX1, RAD50, C7, ADAMTS3, STAR, NCOR1, MST1, IL22RA1, ALDH8A1, CDC73, CETN1, CDC7, EDNRB, THOC1, TMOD1, RAMP1, RSPO1, MUL1, NHP2, PRG4, KCNJ8, PRKCA, CHAD, CCNB3, ADH1C, DMRT1, DNAAF1, ANAPC15, MTUS1, PCSK2, COL4A2, NCAPG, KIF23, RAD21, LY96, CD36, S1PR1, DNA2, PRKDC, KIF18B, AKIRIN1, IL18R1, ERCC1, CNIH3, FCAMR, E2F3, MAGEF1, STX7, SDR16C5, DNM3, COL6A3, FANCD2, POLE2, E2F4, CCR5, ALYREF, CCR1, FGF9, CD163, HPSE, PLCE1, HOXA7, MND1, CENPW, ULBP3, KIF11, ZFP42, TNFRSF1A, ANAPC1, TCF3, GNB4, PROCR, C4A, BCO2, BMPER, HTR2B, IL10RB, TLL2, FGL2, CHRNB3, CCNE1, CFHR2, PAWR, CLIC2, ID2, CHRAC1, TIFAB, CCNA2, FMOD, RRS1, SPOCK3, CD1D, PKD2, SERPINB9, PKMYT1, NDNF, PDGFRB, DOCK11, GPR101, IKBKG, CNN1, KIN, CKS2, TIPE3, GRIK2, LAMA3, VWF, EMILIN1, CD4, MEF2D, TNFRSF10B, ITGA9, KAT2A, LAMB1, NABP2, CDC20, RANBP1, POLQ, CFI, MAFK, SGCG, LIFR, CD226, CDH17, RTN4RL2, PDCD4, ASF1B, SOCS6, DSC3, FRAS1, GATA6, ABL1, DDR2, RXRA, C4BPB, M1AP, ERMAP, ABI3BP, ANTXR1, SYCP2, RAP1GDS1, P2RX3, GHSR, MBP, SMOC2, DSCC1, GNAI1, FBN1, CELSR3, PPP1R10, GPSM2, CHGA, ZP1, REEP4, ALDH1A3, CFD, PTPRJ, E2F1, RAC2, VEGFC, OLR1, TYROBP, VRK1, PDPN, ITGA6, RAD1, SIN3B, TRPM4, CSF1R, FZD7, OVOL1, CLDN15, TOP1, JAK2, UPF1, GJA1, CENPO, NCAPD3, HJURP, AURKA, SPRR3, IL1R1, MCM2, DNAJC27, AEBP1, CHST1, GINS1, DUOX2, NAT10, GNAL, RAD51AP1, BDKRB1, BAZ1A, CD68, POC1A, VSIG4, TGFB1, CENPM, WAS, HAND2, EXOSC3, CENPF, CENPI, FPR3, POLB, FOLR2, FAT1, NLRC5, CX3CR1, NPFF, TLR6, COMP, ILK, GADD45B, BLM, NCAPD2, TIMP1, OSR1, SORBS2, CDCA8, SEMA5A, PCDHA1, CHST15, GPC4, SCN1A, CDCA2, RBBP8, CDKN2B, MCM6, MYBL2, GAL, PDE8A, RECQL4, NIFK, CFH, MOV10L1, IL1B, ACTL6A, SAMSN1, FOS, ILDR2, PIWIL2, FCN1, CYB5R4, B4GALT6, ITGB5, CNTN6, ASPM, MIS18A, KIF18A, CAPN2, KATNAL2, ITLN1, PCNA, CAV1, DBF4, IL27RA, PDE3A, PCDHGA8, IFNLR1, EMB, CDKN2A, AURKB, LAMA2, IFNGR1, MYZAP, ISL1, SFRP1, CAPRIN2, DSTYK, CCNE2, TFE3, DIS3L2, GMNC, RSPH1, SMAD3, KCNG2, KCNB1, FSTL1, MYH3, SCG5, ALDH1A1, DMD, RUVBL1, SEMA3C, FCGR2B, DCBLD2, MTURN, PCDH17, PRKCG, IGSF11, MIEN1, SFTPD, F5, CHEK1, IL15, PHLDB2, MEAF6, APBB1IP, RYR2, CCL14, PTK2B, WDHD1, FGR, ENDOG, HEY2, TPM1, OMD, NSMCE2, MX1, TIAM1, FER, CENPN, KLK3, FCER2, TMEM102, DCLRE1B, C3AR1, SUSD5, ZBED6, BTN2A1, IL18, SFRP2, UBE2S, BST1, MAPKBP1, FGF7, DSEL, CST7, PLCL2, RRM2, RAB11FIP3, PHIP, HUS1, PPP1R12B, CLCF1, NPY5R, ANKRD53, VAMP7, NAA10, VIM, SCN7A, CTSC, FFAR1, RTN4R, ADH1B, CDC45, NCAPG2, LTA, RUVBL2, MAP9, TNNC2, OIP5, CPQ, IL7, DSG4, ITGA2, GABRA4, MCOLN2, YWHAZ, LRP2, EFEMP1, TSC1, CUEDC2, TP73, ITGB6, EZH2, PELI1, ATP6AP1, CEACAM8, MAD2L1, SLIT1, HTRA1, ADIPOQ, GFRA1, PCDH9, PTPRO, PTPRC, NLRC3, SPDL1, EME1, C1QC, FGA, CDH7, GINS3, SCN10A, IGFBP5, BMAL1, PUM2, KIF4A, CAPN3, RGCC, PDLIM5, PEX5L, NTN3, C5AR1, KCNJ2, BBS2, ITGB8, LY6G5C, SUV39H2, GEN1, AKAP5, LAMB4, GPR37, CCL23, PTGIR, CAV2, SCNN1G, LAX1, PRKAR2B, KIT, GPBAR1, SYN1, WRNIP1, IFNAR2, GABRB1, SOCS5, CCR6, CDC14A, SULF2, PARPBP, BRCA2, MAP2K4, MYH1, MOSPD2, PKP4, FGF21, SLAMF1, PLK1, NCAPH, MEGF9, TRAF5, KPNA2, FEN1, PCDHB12, ACTA1, RNF212, C4BPA, TRO, DLG2, ECT2, RCC2, NEK2, RAPGEF2, DNER, SMC6, PABPN1, DISP1, ID3, RNASE6, RETSAT, HSD17B8, NT5E, CCNB2, SIRT6, SIRT7, MCM10, ESPL1, IGF2, SPC24, PCDHB16, HCK, IL1A, SLITRK5, FBXO7, SPARCL1, TENM4, MYL2, B4GALT1, TSPAN32, PTPRD, DYDC2, GYPC, CCR2, VWC2, PLXNB2, RAB8B, P2RY1, TPBG, DHX9, EZH1, ROBO1, HOXD9, AP3B1, MAP2K7, CD244, HSPD1, PPP1CB, AUNIP, RARA, FDXR, UBE2C, PLA2G3, CCL2, PTTG1, TPM2, APC, UBQLN4, BUB1B, RAD54B, GHR, ADRA1B, HLX, MYL1, TSLP, TLR2, KIF2A, LGALS3, ITGAE, CNTF, B3GALT2, ZFPM2, UNG, RASA3, WNT5A, LYZ, HBD, SYNJ2BP, IL9R, PLCB1, EDNRA, CD44, TACC3, CENPK, RAD51, CXCR2, AKAP12, IGSF9, EMILIN2, GATA5, LRPPRC, HMMR, YY1, NCAPH2, BMP2, SFN, CSNK2A1, ANK2, ADCYAP1, SMAD5, TOX4, MX2, AKR1C2, BMP5, NDC80, TNNI3K, SLMAP, ASTN1, ANXA5, RACGAP1, PRIM2, PLEKHA1, GATM, MYLK, SCARB1, IL26, MTTP, CRTAM, C1QB, HMGB2, FBXO5, CKAP5, TGFA, DAPK3, PIK3CG, UBE2N, PTGER3, LRP1B, SDC2, MCM4, EID2, CENPA, PYCARD, DNAJC19, NBR1, NR3C2, INPP5F, CFHR5, RNF212B, DOCK4, SYCE1L, COL16A1, DPY30, SERPING1, CENPU, NPNT, LYG2, PGLYRP3, SPRY2, CCL7, EZR, PTGER4, MNDA, PARP1, PPBP, KIF2C, KLF4, MAFB, ANO1, SRMS, CTSH, ESCO2, CD200, IL18RAP, DLGAP5, CCR7, SULF1, MYPN, TGFB1I1, GLI3, SYCE2, INO80D, SELL, PRCP, HPS5, SSB, TCF7, SLX4, SKA3, CLDN22, S100A8, NDC1, BIRC5, PDGFC, SULT1A1, TLR1, TPRKB, ITGAM, PLA2G6, LYVE1, SLC5A5, VAV1, ARNT2, MDM2, FBXW7, ITGA1, HAT1, LPIN1, IBSP, SPIDR, FLRT3, TTK, CD40LG, CXCL6, NLGN1, TNC, SPOCK2, BTN2A2, TFPI2, IL11RA, CAMTA2, C3, CD160, PLA2G2A, SCN3B, SEMG2, GINS2, CAMK1D, TSPAN8, IFI16, TPX2, PLXNC1, ZWINT, RAPGEF4, LXN, GNG12, ABCB1, RAET1E, RSPO2, CSGALNACT1, BECN1, MET, ADRB2, COL4A1, DGKH, NFRKB, AP5Z1, HRC, F3, CLDN17, NFKB1, NLRP2, SPC25, TTN, SCN1B, KIF20B, PRNP, CALD1, CBX3, TSC22D3, THBS3, GABRG1, HLF, GINS4, TIMELESS, ZWILCH, CD47, CTSF, AMIGO2, SDC1, SLC26A8, MZT1, SLIT2, CACNA2D1, BTN3A3, SPP1, KNSTRN, C5AR2, TMOD2, SHISA5, UNC5D, FERMT2, ZNF276, CPSF6, CDK1, BUB1, KLRC1, SMC4, HCN2, CDK6, CBLN1, NEDD9, CD14, ANKRD31, HORMAD1, CD86, CCND1, NUF2, CHMP4C, NUSAP1, HDAC1, PCDHB11, NOL6, ANXA1, KDR, CD82, GFRA4, PLK4, HMGB3, MYOZ2, TWIST1, CDH3, RCC1, CCNA1, EPS8, SPAG5, TGFB2, CSF2RB, C1R, FGF13, ZNHIT1, ANGPTL1, SMAD4, FCGR3A, MGP, TOPBP1, PROS1, OSMR, RGS2, HDAC4, PIK3CD, POLD2, NID2, IKBKB, TOP2A, MYBL1, PLK5, AMELX, CCNB1, COL21A1, BCL2L11, KIFAP3, GPR137B, ERN1, RMI2, GNAT1, KIF22, PCOLCE2, PRKACB, NEK6, TRIP13, SERPIND1, GPNMB, BMP4, GRHL3, GFRA2, COL8A1, BTN3A2, HOXD10, COL4A6, HEG1, TGFBR2, CDH11, SERPINB5, H6PD, PKP2, PAG1, PSRC1, CSF1, CD79A, DEFB127, PDE1A, MTFR2, LGALS1, PRC1, AKAP8L, PLA2G4A, SNAI2, RHNO1, SERPINB6, DKK3, CDC25A, SUV39H1, UMOD, LAMA4, SSTR5, GNRH1, CTC1, STXBP1, SMC5, IRAK4, SBSPON, KITLG, FGB, IL6ST, RAD9A, MKI67, CLDN1, TFPT, SRPK1, TMEM176A, EFNA5, DTNA, HMGA2, RASGRP1

Column: mmc5.xlsx-Core_gene_hs_GSE27651_p-gene_symbol
Genes (1791): SPOP, EPOR, SLA2, FLNA, NAA10, PSEN1, LRPPRC, HJURP, AQP9, RSPO4, CLEC14A, CCL14, PAXIP1, MCOLN2, ANO1, S1PR5, CAV3, LRP1B, HCN4, IL6ST, SULF1, COL6A3, TGFBR2, MYL1, GINS1, COL21A1, UBASH3A, GP1BA, PLCE1, IFNA1, MCM6, CHRNA3, SMCHD1, FPR3, CHRFAM7A, NOTCH4, IL2RG, VGLL2, SGCD, PRKAG3, GALP, PRKCQ, NCAPG, HSD3B1, SPSB2, HMGB3, EFEMP1, TGFB3, C7, KCNJ1, AKAP8L, ATRNL1, ITGA6, MMS19, ACKR2, LACRT, RMI1, HTR3C, FGF21, AURKAIP1, MESP1, PCOLCE2, CSNK2A2, CYP11B1, SSPN, PMAIP1, ICOSLG, SGCG, BTNL8, RDH10, PDGFB, ATG3, ARG1, HMCN1, MST1, CFD, CCDC80, FERMT1, MYH14, TACR3, CXCR3, SPTB, CBX3, NUCKS1, PCDHB6, ADH1C, HSPG2, TNFRSF10D, KCNB2, NPY1R, GINS2, SPPL2B, UTS2, PROCR, SIRT2, GJA1, FGF2, TOP2A, TMOD2, PI16, C4BPB, ESAM, KCNJ3, SYT11, IL15RA, KIT, SPIN1, KCNV2, WWP1, SCN3B, CCL27, SPIRE2, NID1, NEK6, FGA, CR2, KCNMB1, MED30, ISL1, EMILIN3, GHR, SERPINB5, RANBP1, GABRA3, PLXNA4, MND1, CYP2E1, WRNIP1, TAAR9, ZWINT, COL4A3, CYB5R4, CNTN4, PTGDR, ACE2, KANSL1, IL2RB, EVA1C, CD36, PRIM2, DBH, LY6G6C, GABRG2, OBSL1, TAAR1, GPR35, PHIP, LILRB1, PLK2, YY1, CDK13, VIM, PARP2, IL1B, LTB4R, C1R, GLRA3, SEMA3C, IL17RB, CLN6, BANF1, SLC16A1, CTSC, NMUR2, XRCC2, HRH4, ITIH2, DCUN1D1, MBL2, GCGR, CDH7, KIF2A, EZH2, CLDN18, CBX5, UBE2C, ITGB6, DNM3, DYNC1H1, EML3, MMRN2, SIRPG, IL23A, HTR2B, CASQ2, HELLS, NOD1, FRAS1, SLC7A8, PCDHGC4, CD84, INF2, UMOD, ECE2, TNFRSF11A, MAOA, HSD17B2, SFN, BPIFA2, PCDH18, ALDH8A1, YWHAQ, TENM1, ZSWIM7, ITGAM, E2F3, CSGALNACT1, FKTN, MC5R, MYOG, DCLRE1C, GCSAM, TLR7, PELI1, RSPH1, RAD50, C3AR1, TRAF6, TNNC2, VIT, WNK1, CHRNA10, PSG1, GH2, SMARCB1, ECM2, DCAF13, SNX9, GFRA1, LRRC52, FOXL2, CD244, SLAMF1, KLHL24, ERCC1, RRM2B, CHRM2, HBB, CAV2, HVCN1, B3GALT1, TFPT, PCDHB15, TLR4, ACD, CHMP5, PRC1, ANGPTL7, KLHL25, SPICE1, TAAR2, DLGAP5, EFNB3, SWSAP1, TGM4, TPR, FIGNL1, KCNIP1, SMC1A, GATM, MED1, CHFR, GNAO1, PDS5B, CHRAC1, CD160, RING1, GJA10, MAOB, RANBP9, STAG2, CHMP1A, LRWD1, GRIN2D, RBBP7, PPP1CB, DOCK5, ADAM21, MZT1, CYSLTR1, ABCC9, STAB2, LMOD2, FBXO21, PALB2, TOPBP1, PRG4, BAG6, EGR1, IGSF21, FXYD4, BMPER, GALNS, YWHAB, FUS, GJB4, STAR, NFKB1, MYH8, CFHR2, FCN1, CPSF6, LCMT1, POSTN, ZRANB3, REG3A, P2RX1, CENPU, PTGIR, NLRC5, CPN1, RGCC, SDC1, NEDD9, LAMC1, SULT1B1, CDH11, DISP1, NDEL1, NPBWR2, DSE, MC2R, KLHL42, NOX5, GAR1, FLT1, PCDHAC2, VWC2, VWF, GPER1, BMP8A, GABBR1, IFNA17, LPXN, ANGPTL2, HTR1A, SENP6, GPR50, TRPC6, HABP2, LAMB1, KLHL41, HCN3, TRAF7, LAMC2, VSNL1, GPR17, IL18RAP, ESYT3, SRGAP2, BRAF, NIPBL, SUV39H1, PDCD4, PLXNA2, CACNA2D1, DCHS2, FAT4, IFNG, FSHR, BCOR, SEC14L1, BMP2, KATNB1, RAMP2, SUDS3, SDC2, HSPB6, RPAIN, GPR37, FMO1, PADI2, HTRA1, NTRK3, MPZ, FCRL5, TCF7, NLGN2, GABRR3, KIF22, UBE2D2, PORCN, FGF14, DYDC2, HNF1B, PRKACB, MSC, OIP5, C2CD3, AIF1, FBXO6, ABCB1, LSM14A, NPNT, PRKDC, PAFAH2, GATA4, HDAC4, SIGMAR1, DYNLL1, BIRC5, IHH, FBXW5, SERPINB4, FCER1G, RBPJ, ADRB2, FCGRT, HAS1, FOLR2, ATP7A, KLHL2, F12, SLITRK1, COL8A1, ACTN2, STX2, GPRC5D, KCNQ3, TTL, SUSD4, RNF7, RTN4R, CALHM2, DDR2, CNTF, ITGA7, SCARA5, PIK3R6, PHB2, NCAPD2, HSF1, CABIN1, CHST9, UBQLN4, KNTC1, HAVCR2, CCNA1, P2RX3, PDGFD, MAPK12, PSMG2, CTSZ, NUP133, GABRA1, SLITRK3, BPI, LMO7, GHRH, PLA2G4A, FBXL16, DGKA, CAND1, DOCK11, JAK3, GNGT2, RPA1, ADRA2A, FBXL19, MTPN, PDPN, NR3C2, IL11, RNF2, THBS3, KCNIP2, RANGAP1, SETX, B3GNT3, KDR, CDCA5, DCD, CYP2B6, STAC, FOXO1, IL17A, DCHS1, ADORA3, TIMP2, APOD, UPF1, CLCA4, NDNF, COL26A1, PVR, CCR8, SELL, RIMS1, MTURN, FGR, KCNH8, CKS1B, PAX5, GNA14, CHMP4C, HBG1, VSIG4, TOP2B, BUB1, COL25A1, ATF5, FANCD2, PKP4, P2RX7, CACNB2, TRPC1, PLXNC1, DUOXA1, CNGB3, BRIP1, VAV2, DMRT1, UCHL5, RACGAP1, CENPA, ANAPC5, REST, ADAMTS3, F13A1, CEP76, MSR1, CSF2RB, AURKA, UBR3, CSF1, SLAMF6, ITLN1, NR3C1, TGFB2, KLRD1, FOXC2, UBE2E1, SKP2, EGFR, SMOC2, TRAF1, ANKRD39, MNS1, TSPAN17, SCGB1A1, ANAPC15, DCAF11, RAE1, IFNB1, GABRB2, PLRG1, HLF, DUSP1, CLDN1, PANX3, KCNJ8, TIMELESS, MUL1, MFAP4, FUT4, VCAM1, NUP62, CD200R1, PLXDC1, CCNE1, MCOLN3, DCBLD2, CD79A, DCN, ALOX15B, COLEC11, ITGB3, CLEC7A, DERL1, HCN1, PTGES3, C5, CD99L2, OPRM1, ZG16, MYOCD, WFDC11, RIOK3, DPY30, DNASE1, DEFB118, SCN3A, GRIN3A, NABP2, CD80, RAN, ITGA9, ENC1, MYOC, RNF138, PTGFR, BORA, KCNJ11, PGLYRP3, HCRT, ARRB2, SFPQ, GSTM5, PCDHB3, NIFK, MAP9, BAZ1A, AGTR1, GCNT4, MYH4, SPP1, DRD5, PLCG2, IGF1, CCL2, AOX1, F2RL3, TNF, KIF3A, HS3ST5, TFPI2, SPARCL1, AANAT, NCS1, ICAM1, CTDP1, CR1, CTSS, KLHDC3, GPSM3, DNA2, PLA2G2F, GSK3B, PEX5L, RMDN1, GABRB1, LAMA3, SPAG5, GATA1, WFDC10B, RNASE3, ANXA5, KCNK13, RTBDN, THOC2, COL4A2, DTNA, CD1A, FCGR3A, CDON, NECAB2, GRIA4, XYLT1, PIN1, AQP2, PPP2R5A, BRD4, DSN1, ZNF207, DCAF7, USP47, ILDR2, EDNRB, FBXO32, ADORA2B, CD47, GLMN, KCNC3, TP73, DCAF16, TNFRSF12A, DERL2, RUVBL2, KEL, FBXL14, HBE1, NRGN, KIN, SBSPON, NUSAP1, CLCNKB, B3GAT1, MAP2K5, AKAP6, ITGBL1, CAPN10, SERPING1, ROR1, EMB, PTPRT, CD302, PTPRN2, CALB2, ADD2, ITGA8, SEH1L, SASS6, MTM1, PIGR, CLIC2, C1QTNF1, CHRNB3, GSTM3, UNC119, EMILIN1, MSH2, SMC4, CUBN, GLP1R, MLIP, DNMT3A, COL5A1, TAAR5, GPC3, HTN1, DKK1, DDB1, SPAST, SCG5, ADRB3, TARDBP, FHL1, ZACN, MAD1L1, LIF, TP53, PLA2G2D, STXBP4, FPR1, VLDLR, ANAPC4, GABRB3, C8A, H6PD, ZNF609, TSPAN32, CHRNA1, SFRP1, ITGB4, DHX9, RBBP8, FGF13, GSTA1, PIEZO2, MDM2, MEGF10, ITGAD, ITGB8, DCAF12L1, CNGA1, GRIN2C, KCNAB2, AUP1, CLNK, ADH1A, PROS1, POLD2, PDGFRA, TPX2, IPO4, NUBP2, GNG11, FOXH1, GABRG1, SPX, CDH19, RAD21, AIRE, RBCK1, ZFPM2, ATM, IL16, NEB, COL4A1, SYT7, SMPD3, PCDHB1, CCR6, NR1H4, LDLRAP1, SELP, SRPK1, RBPMS2, GPIHBP1, TMC8, ORC6, TMEM176A, TRIM24, HNRNPA2B1, DEFB4A, KBTBD8, PGM5, RNF19A, F2R, NSMCE4A, FOXF1, TLR1, EXOSC3, NTSR1, ZNF580, P2RY13, GZMM, GJC1, RFX6, ADAMTS5, UCN3, CD82, KCNK6, MARCO, HBD, PARP1, HPSE2, LPAR2, ADH1B, IL18, XRCC5, PARPBP, TTR, ASTN1, E2F5, PDCD6IP, NEXN, DDN, TGM3, SLC22A11, CDH24, CLDN20, SCN5A, STAG1, FOXJ1, RUVBL1, NCAPH2, G6PC2, CENPL, NID2, UNC5D, CPLX3, COLEC10, MIS18BP1, CD1D, MCM3, ITGA1, SAXO6, CFH, CXCR2, NTN5, LRP5, DEFB106A, PCNA, SLIT2, NPM1, DDX11, TRIM37, ENDOG, IGFBP5, EPS8, S1PR1, PNPLA4, MAPK7, GABRA4, KAT2A, CKS2, CACNG1, TMEM63B, KPNA2, ARIH1, TTK, SH3GL1, FGF1, PCDH17, MIS18A, ABCC8, UNG, TRIP13, CLTB, DLG2, AQP1, PHF12, CYSLTR2, CAV1, RB1, IGSF11, SACK1D, HSD17B11, DNASE1L3, IL1RAPL2, TAAR8, VRK1, TLR6, NDFIP1, ZP4, TRAF2, IL17RC, UBE2J2, CACNG6, SPPL2A, PPBP, RARRES2, CACNB4, CPAP, NPRL3, EMILIN2, PRSS1, PERP, TP53I3, PSMD13, CDKN2B, CACYBP, ZC4H2, AMIGO1, IGF2, CACNA1S, CHST3, DST, LTB4R2, F7, IL9R, PRR14, TACC3, MYLK3, CLCN5, CDC25C, PGLYRP4, FCER2, CGA, NOS1AP, YWHAG, KCNG2, AJAP1, C1QC, BCAN, CENPF, HS3ST2, CLEC3B, NNAT, STK35, ZFPM1, SNCAIP, EPHA8, CSF2RA, KCNA5, ALYREF, MPP1, APOA4, CCND1, APEX2, IL18R1, KCTD16, PSRC1, GFRA3, SAMHD1, CENPQ, PDE3A, F5, KDM1A, SLC1A2, NR1D1, LAMB3, ANG, HMOX1, RXFP2, SKA3, EDN1, LRP2, PGC, IFNE, DNM2, CD14, AMHR2, GYPC, B3GALT2, THRA, HAUS2, ZNHIT1, ANLN, LRFN5, ENPP3, MMP28, LMNA, EI24, FGF7, PPP1CA, AKR1C2, CDHR5, ACTR2, GPR183, GPATCH3, TBC1D10C, CTNNA3, TEK, CRHBP, P2RY4, CYBB, KIFC2, IK, CPQ, GABRR2, SV2C, CHRNB4, CDC6, HEG1, KCNJ15, DRD1, TDRD12, DHRS9, GABRA5, CENPE, TBCCD1, MNAT1, GRIN2B, NEK8, RAPGEF4, CHST11, CTSF, NDST1, ITGB1BP2, CCR5, SYCP2, MTBP, NCR1, WDHD1, MEF2C, AGTR2, KIF23, CLDN19, UBE2A, FEM1C, ENOX1, P2RY12, IFNL1, CHRNA4, KIF4A, SLC4A8, SUSD5, ALDH1A1, PPP1R12B, ANKRD33, UTS2R, HDAC2, CDC34, NAA50, PLA2G2A, ANAPC16, CXCL12, LAMB4, RCC2, MYBPC1, SEMG1, NDC1, RTN4RL2, TRPM7, CLEC12B, ERN1, GOLGA2, MYF6, DSG4, LTBP2, PDE4B, DMD, ARL2BP, VAMP7, RHOH, CD276, CALCRL, ITPR1, CD40LG, ORC4, XCL1, TMC6, LXN, SCN1A, SLIT1, ASIC1, GNAI1, SLC17A3, IL10RA, IL27RA, CCL23, NEDD1, CDCA8, MCM5, CACNG8, CAMK2D, SRPX2, PKD2L2, PCDHGB7, GABRA6, LGALS9, KPNB1, FBXO45, NDC80, UBE2S, EFNA5, HAMP, CALM1, GPR4, TBX3, BRAP, KRAS, TLR3, CNR2, MTFR2, PRELP, PF4V1, P2RX4, BPIFA1, SHROOM4, CDK1, RARB, ITGB7, CYCS, POFUT3, C3, HS3ST3A1, PCSK5, DBF4, ASIC2, CDC73, CCNE2, CUL4A, HOXD9, CHRM5, CNGA3, ALPK2, HTR1E, ALDH1A2, MYC, CSF3R, TERF1, RET, SERPINB8, BDKRB1, ORC5, UNC13B, CRHR2, TREM1, ICA1, ECT2, DUOX2, PCDHGC5, LGMN, SIRT6, KCNJ5, ABI3BP, BCO2, PDLIM5, CCL5, DOK2, ULBP1, MYL5, MAGEF1, NUDC, LY96, SDCCAG8, AURKB, TYROBP, OLFM3, GLG1, AKAP13, PCDHB4, CYP3A7, SERPINA10, JAM2, IL2RA, CCNB1IP1, CDC5L, AP3B1, NCKAP1L, TP53BP1, DCUN1D2, IL21, PSMD14, TIPIN, GRIA2, MX2, LPA, GLP2R, RNF144A, GID8, CFHR4, CHRNA6, SERPIND1, KCNH6, ASPM, SMC6, CD300A, SKA2, PCDHGA9, PODN, CCL25, TFPI, RNASE6, ANKRD2, REPIN1, RASSF10, RIMS3, MLNR, DYRK2, SEMG2, TNC, PDCD6, HMGB2, NPY5R, GABRQ, NLGN4X, GPNMB, GPM6A, SRC, MYO19, TRPC5, YWHAZ, HECW2, TNN, IFNA21, CLDN14, CASR, CDH22, THBD, CSNK2A1, LIPI, SLC26A8, KITLG, RCSD1, ALDH1A3, NLGN4Y, ACTR6, TFDP1, COL11A2, LRIF1, GNG2, TFEB, SLC24A2, ANK1, MGP, OPRK1, SH2B3, CALHM1, HSD3B2, TNFRSF10B, SUMO3, BID, F2RL2, ANAPC7, CPA3, SPC25, HAND2, IFNA14, HMGB1, MPL, CLDN22, NPHS2, C4A, PPP3CB, CYP1A1, PRL, STXBP2, LILRB2, PIWIL1, PTPN23, FGF23, FBN1, PTPRC, TOP6BL, GPR137B, KIF20B, CDC20, UBE4A, FER, KCNG3, ARHGEF11, NUFIP1, BMP4, KLHL12, CNOT7, APEX1, CD4, CEBPB, STAC2, BRS3, FLT3, CCL13, BCCIP, LEF1, MSX1, CKAP2, LRRC4C, SPTA1, KCNN1, PHF6, KCNK2, GPR68, CD3E, PTGER3, IL3RA, MCM4, NELL2, CYP17A1, P2RY14, FEN1, TCF3, RNF31, BTK, CRH, NALCN, CFI, WNT5A, CLSTN2, EDNRA, SLCO1C1, EPB41L4B, ABHD17C, HSPD1, GRPR, BST1, HTR5A, SUV39H2, CIAO1, SPIRE1, RHBDD2, DNM1L, ADAMDEC1, PIBF1, MYOZ2, KCNT2, MAD2L1, PTPRN, CBLN1, XPO1, CHRND, SYT1, RAD54B, MTTP, CCNF, FBXO4, PCGF2, IFNA10, VPREB3, GATA6, CACNA1F, PLA2G5, DPP4, RAD1, DMBT1, CHRNB1, ANGPTL1, ANO5, CDC25A, BARD1, UBE2N, RAD51AP1, INSL3, ACTL6A, OSMR, TIRAP, EPX, UBE2L3, TRHR, LIN7B, BRCC3, UBE2L6, ID3, PTPN11, DTX1, DCUN1D5, TYRO3, KATNAL2, CYP3A4, PKHD1, CEP131, WDR82, HFE, ENHO, METTL3, ANO7, DAG1, PF4, DSC3, NTSR2, NSMCE1, KIF18A, CMKLR1, SLC4A1, CYP2C18, NLRP2, NPFFR2, TMEM37, SEMA4F, STXBP5L, L3MBTL1, TRPV3, KLHL20, BCL6, PLA2G1B, FBXO2, CTSG, CCR2, JAM3, MED31, BRD8, TRAPPC12, PRLR, CENPK, KIAA1614, EML4, KCNS1, VIP, COL17A1, LYST, FLRT3, MMP24, KEAP1, CALR, KIF18B, DNAAF1, APBB1IP, LPIN1, EPPIN, TUBB, HPX, NAA60, KIFAP3, TGFA, MOSPD2, SLC7A9, INSR, FERMT2, TREML1, RIPK1, MCM7, SPOCK3, GABRA2, RHNO1, ROBO4, CHD3, CNR1, RAD52, FCGR2B, KIF11, CRLF2, INO80E, STX3, PRKAR2B, CCNB1, CYP3A5, MISP, GALNT5, TACR2, NHP2, TRPM2, HPSE, HMGA2, CTCF, EPHA7, MYZAP, SLC9A1, STIL, CLEC2B, KCTD5, MERTK, FRK, CUL3, FBXW4, KATNBL1, PKD2, CD209, GJB3, SLC30A10, AP1G1, AVPR1B, MLH3, CEP68, PCDHB9, NUP85, SEMA7A, TRAT1, C1QTNF3, XRCC1, FFAR3, RNF144B, CCNA2, CYP11A1, CLCA2, CPT1A, SDK2, IMPG1, HAUS3, HSD17B6, KCNA4, NPVF, TLL2, HEY2, TUBGCP2, RAET1E, TRH, ESCO1, CLIC3, MTUS1, KCNE1, LAMA2, SPSB1, GCNT1, PDCD1, CYP4F11, CFTR, ADCYAP1, HOXD10, C1RL, SMARCAL1, SH2D1A, ST3GAL3, PPP1R13L, RGS4, TMC5, PCGF3, UQCC2, CCR1, KIF2C, CTLA4, LTBP4, KIR2DL4, CD163, GPSM2, S100A8, BUB1B, GPR84, TRRAP, TTYH3, CHUK, JPH1, CASP3, GNG7, ACTR3, ADAM30, AXL, CD300LF, PPP4C, BUB3, HMMR, NCAPG2, LAMA5, FBXO5, DTL, BPIFB2, SLC8B1, BCL2, GDF9, APBA1, COL9A2, OGN, CDKN2A, ADAMTS2, CLDN15, CXCL6, MAG, UVRAG, ACTG2, P2RY1, SCN10A, PDS5A, SETMAR, WNT4, MSH3, MAP3K12, MAGEE1, LYVE1, STX1A, ACVR2A, PCM1, MNDA, FBXL6, CKAP5, RAB11FIP3, MCM2, IFNA4, PPP1R12A, NASP, SMC3, SIRPA, CCL19, PCDHB11, CD1B, FMR1, ERC2, PRPF19, CORO1C, GFRA4, CD83, YY1AP1, ANXA8, SPINK5, SLC7A7, NOS2, NPY2R, SCART1, PTGER4, VIPR2, TRPM6, HTRA2, PRKG1, ATR, SSB, SOX8, REEP4, SH2B1, ULBP3, MAVS, LIN7A, KLF4, FZD7, TRPC3, UGT1A1, IL23R, GRM2, MET, KCNS2, TCF21, SCNN1G, S1PR3, NUP107, IL4, SIN3A, IL17F, SNAP91, ARRB1, MME, PIK3CG, TRPC4AP, RAB11A, OSR1, ROBO3, TPBG, CD2, GEN1, EPHB6, S100A7, CD177, CDC7, SCN7A, S100A9, MYBL1, MPV17, MAS1, UNC13A, C4BPA, SYNE1, RNF8, KLF15, KIF14, NUP43, SERPINB2, ANAPC11, RNF4, KCNJ2, EHD2, TLR2, TOP1, BTN1A1, GPR15LG, PLG, AMOT, HTR1B, TRPV5, TUBG1, SLA, JUN, TLR8, CACNG4, NEK2, GABRG3, LEP, PDE2A, ALMS1, LBX1, CDC25B, NDE1, CHRNA5, TFRC, GRM6, GRM1, TSPAN8, APOH, GPR62, PRF1, CSNK1A1, MSH6, SUGT1, ANXA6, SERPINB9, GRIK1, CNIH3, GATA5, HDAC1, CEACAM3, SLC25A5, COL5A3, P2RX2, BCL2L11, PLCL2, RYR2, TPRKB, ANO8, CH25H, PLA2G6, TIMP1, TIPE2, RAP1GDS1, PCSK4, TERT, SEMA5A, HTR1F, P2RX5, PCDH9, NOS1, CYP27B1, C1S, EPHA1, HRH2, LRRC17, AKR1B10, MC1R, PTPRD, FBXO28, DSC1, COMP, NCAPH, NLGN1, SS18L1, ZWILCH, GJD3, SCN1B, CSF1R, WNT5B, CYP4F2, NMB, MYL10, TMEM176B, MCMBP, BEST2, NIPSNAP1, ARID2, SCN11A, LEPR, AHCTF1, SCN2A, OMD, SLC1A4, PLEKHA4, KCNMB4, DCAF4, TNKS2, CCDC78, FAM3D, CENPM, YWHAE, RGS2, JAK2, CSPP1, ZSWIM6, SNAI2, F11, CLIC4, PCSK1, PHLDB2, ITSN1, SEC13, SFR1, PHC3, TRPA1, CCNB2, SOD3, KCNJ13, NELL1, ANP32E, AP5Z1, IL36R, FAM161A, CBLN4, KCNAB1, PRKAR1B, DEFB104A, RIN3, GNB4, CCL16, THOC7, FMO2, LAMA4, ADRA1D, GPBAR1, TMEM150C, PPP4R2, MYH1, APOC3, TNNI3K, CHRNA2, KCNK3, FMO4
